Paper: PMC3856148
Gene lists read by software from the paper's tables and supplementary files (Rummagene). Names were converted to human gene symbols, whatever the organism studied; row order is not kept.

Column: ECAM2013-245357.nxml--Gene
Caption: network are 20 and 0.0063, respectively, and the highest k-core index is 20. In **Table 4**  The network topology analysis about the overlapped genes and target proteins of HLJDT. It mainly included degree of distribution, betweenness, and K-core analysisIL6IFNGIL1BJUNIL8VEGFAFOSIL4CCL2CXCL12NOS2TNFRELASRCIL2RAMAPK1NFKBIAAKT1MMP9EGFRFN1BCL2PTGS2RAC1APPTP53KDRNFATC1
Genes (28): AKT1 APP BCL2 CCL2 CXCL12 CXCL8 EGFR FN1 FOS IFNG IL1B IL2RA IL4 IL6 JUN KDR MAPK1 MMP9 NFATC1 NFKBIA NOS2 PTGS2 RAC1 RELA SRC TNF TP53 VEGFA
